Source: Rummagene, which extracts columns of genes from supplementary tables. Genes are given as human symbols even where the study used another organism, and not in the table's order.

Genes (937): LAT, FKBP9, GSTP1, NSMCE1, PMF1, CKS1B, TOMM22, PLGRKT, COPRS, NKG7, NME3, NXT1, FGL2, OCIAD2, HDGF, MTFP1, MRPS21, SRA1, CXCL16, MIF, NDUFAF2, TIMM10, GLUL, SMIM26, IL18RAP, COX6A1, IP6K2, LILRB1, NECAP2, TMEM14A, NDUFA12, FABP5, ATP1B1, DDIT4, DNAJC5B, WDR43, CSF1R, SSNA1, ARPC5L, TOX2, SNUPN, MRPL21, GNGT2, MT2A, BEX3, CCL18, HEBP1, LST1, TYW3, POLR2L, POLR2I, UQCC3, UXT, PHF19, TM2D2, PIGR, RPS21, MMP12, PLAU, H2BC12L, DRAM1, MRPS18A, CCT6A, TMEM208, NOP10, RPP40, EOLA1, MTLN, NXN, PLPP3, EBI3, H2AC14, UQCC6, CTSA, MT1X, RPS25, NICOL1, HMOX1, MRPL33, CNRIP1, MCRIP2, NDUFB10, ACKR1, GIMAP7, MRPL52, DPY30, TGFB1I1, CLU, IER3, TIPIN, IFI27L1, ATP5ME, CARD16, H2BC5, NDUFB2, IDO1, PTS, TNFSF13, ISG15, HTRA1, DIABLO, PSMA4, PSAP, ATP6V0E2, RARRES1, SWI5, EXOSC5, DYNLT2B, CYC1, TALDO1, RPL12, ZNF593, RPS12, GRPEL1, MTX2, GIMAP4, HMBS, LYSET, NDST2, TUBB6, CCL5, RITA1, FTH1, BRI3, MRPL43, MT1HL1, MOK, C3AR1, RPL35, METTL1, S100A16, RAB42, ITPRIPL1, KCTD12, MRPS33, IL10, GLA, SLA, TMEM14B, NDUFB9, NINJ1, PET100, MRGBP, PGGHG, TMEM216, EPOP, APOL3, RPA3, PSMG1, RBX1, DCTD, COMMD1, IFITM2, MT1E, SUMF2, ANTKMT, BANF1, NDUFAB1, TRMT112, CHI3L1, C3, LAGE3, SNRPD2, C1orf54, PDCD2L, BCS1L, COL4A2, TRIP6, DUSP2, LAMB2, FDXR, NCF2, SIGIRR, SPARCL1, NCBP2AS2, NENF, IL2RB, WSB2, SAC3D1, PRF1, TMEM119, MFSD1, VSIG4, AHCY, TMEM126A, GLMP, G0S2, RPS27L, GTF3C6, RTL8C, ERH, FBXL15, IL2RA, KEAP1, PSMA1, TIFAB, THAP7, PTTG1, ACOT13, RTN1, DRC9, GPR84, ATP5MK, C19orf53, TRIAP1, CREG1, SECTM1, CXCL12, H4C11, CBR3, ALKBH2, UQCRB, SGK1, SLC25A19, GUK1, YIF1A, COX6B1, ZNRD2, RPL27A, LILRB2, CCRL2, MRPL11, SMIM3, GPI, MRPL40, GAPDH, MAL, EMC6, CIAO2B, NMRAL1, DAD1, GGCT, TNFAIP3, IPO4, ZNF511, PIM2, SMKR1, CLPP, RNF7, BID, CTSB, NFKBIE, TNFRSF1A, IFITM3, PSMB5, TXN, PTRH2, CD3D, COX14, RPLP2, HSD17B10, ALAS1, NDUFB1, AKR1A1, BATF3, POLR2J, COX7A2, GRHPR, NLRC5, PYCARD, SERTAD1, C12orf75, TNFRSF1B, MYO1F, MRPL22, NAA20, LSM6, ST3GAL5, ADGRE1, SLC39A4, HINT1, RUVBL2, NDUFS6, GSTO1, CMTM8, MRM3, ARMC10, ITPA, CSRP2, SULF2, APRT, GPX4, CUTA, MRPL51, RPL39, CXCL13, TMSB10, PARK7, SSR4, NAA10, SNRPF, ENPP2, AKIP1, HCST, TIMM9, KIF2C, ATP5PF, HILPDA, C1orf122, DOK2, TMEM176A, GGTA1, SNRPC, RNF149, YDJC, TRAPPC5, MICA, TRPT1, CHCHD1, PLXND1, SARNP, LGALS3BP, RARRES2, LEPROTL1, HIKESHI, OST4, TRAF2, CHCHD10, RABGEF1, C14orf119, JDP2, MYO7A, AOAH, SLAMF7, IL18, TIMM8B, MAFF, CEBPD, PSMB10, EDF1, MTX1, TBCA, UAP1L1, LSM1, SMCO4, NMI, MIEN1, DECR2, MREG, NEDD8, ELOB, GYG1, MEIS2, POLR1C, SNRNP25, GNA15, STAP2, STOM, SUSD1, TRAPPC3, WARS1, DYNLT1, PBX4, NTPCR, KIF9, CCR1, TEDC2, CFD, CYFIP1, CMC4, SEC61G, RILPL1, CCL19, MRPL34, PSMB4, BCL2A1, TMSB4X, NDUFB11, IL4I1, UQCRQ, LDHA, MRPL17, LGALS3, RPL10L, BCKDK, MRPL18, TOMM5, TP53I3, ALKBH6, SAT1, NDUFB5, CPVL, CORO1B, CD8A, MKKS, LYZ, APOD, ARPC1B, MRPL47, RPL8, CAVIN3, RPS5, MRPL32, ZBED2, THOC7, CSTA, ELOC, IRF2BPL, ID3, OIP5, LRRC32, TIMM13, RAB33A, RPS3, PHB1, C1QA, MLST8, STING1, C15orf61, PLAAT4, SLC31A2, SVBP, FOXC1, POP5, PSMG3, MTHFD2, DESI1, TMEM160, NDUFA6, SH2D2A, UBE2L6, ZNRF1, TUFM, GLIPR2, STUB1, CHIT1, FBLN7, PLBD1, TTLL12, CDK4, DPP3, SNX11, FDX2, GADD45G, SNAPIN, IGFBP7, ADA, ITM2A, DCTN3, MEA1, SLC25A5, PSMB3, UBL5, STARD3NL, TLCD3A, ADM, GMDS, SLC2A6, NOSIP, TRIM47, GPX1, PTGDS, BLVRA, TLR8, PPT1, COA6, RRM2, UQCRFS1, NSDHL, CTSL, MDH1, FKBP1B, SLCO2B1, CHN1, FUCA1, HINT2, UBE2F, PRDX4, NPC2, GIMAP2, ID2, TMEM184B, MT1F, KLHDC8B, ETFA, COX16, PDZD11, RTP4, POLDIP2, TST, HSD11B1, BSPRY, SDHAF1, REX1BD, MT1H, GSTK1, NDUFA9, SLC25A26, PSMB6, SPC25, LAMTOR4, DPH3, QDPR, OLFML3, ALDOA, NDUFA1, CD274, SRM, SNRPB, DCTPP1, LYAR, VMP1, MRPL4, TGFBI, CD14, VAMP8, GNLY, GBP2, CEBPB, TMED1, INPP5F, RNASEH2A, NIT2, IL15RA, PUS7, MED11, WDR54, NAA38, APEX1, GBP1, NDUFA8, RAN, TCEAL3, HNRNPAB, PKN3, MRPL14, GTSF1, GJA1, RPS19, PTPRM, SMIM30, SCO2, C12orf57, LAG3, SCAND1, RASSF4, NR2C2AP, TPRKB, TMEM97, CDCA5, SLC20A1, COQ4, SELENOW, TUBB4B, SQOR, CHURC1, GNPDA1, SLC7A7, STOML2, F8, PLA2G2D, RAB20, MT-CO2, BBLN, TNFAIP2, GZMB, S100A4, MGAT4B, NMB, RNASEH2C, RILPL2, RPL26L1, SLC26A11, SOD1, EGR2, PUS3, TLR2, CXCL14, CCR5, CXCL10, MRPS7, JAML, MMP9, ADGRG2, CYP27B1, EIF4EBP1, HDDC3, SRGN, COX7B, CCL4, CCDC86, FIBP, TCEAL9, ATP5MG, DCXR, PGLS, CFP, BTBD6, COPS9, A1BG, CSRP1, FAU, ACTG2, TARBP2, KLHDC9, COA4, CD33, MRPL27, MPP1, NINJ2, NDUFA3, COMMD9, PSMB8, CKLF, ADAMDEC1, TPI1, COL6A3, CTSC, POLR2G, NDUFB3, TYMP, TOMM40L, LYRM4, TMEM14C, GLRX2, NPL, IMMP1L, MRPS28, SLIRP, CCL22, ATP5F1E, NOPCHAP1, PIGP, MSMO1, TUBG1, SOD2, TIMP1, UCHL3, SLC67A1, KIF18B, TM2D3, MRPL36, RPL36, IMPDH2, ORMDL2, TNFRSF13B, ABRACL, POLR2H, RGL1, TNFSF13B, CYSTM1, LDHB, SLC25A6, IGSF6, M6PR, DDRGK1, CMC1, CTSK, CD63, EPCAM, SERPINF1, COXFA4L3, NOL12, RUSC1, DPT, GGCX, COX6C, MYL6B, TXNDC17, EBPL, MRPS17, RPP25L, RPL22L1, LAMTOR1, ETHE1, DBI, GZMA, MMP1, CMSS1, GIMAP1, CENPM, RASGEF1A, APOE, RAB43, CYB5R2, UFC1, SS18L2, CTHRC1, PAFAH1B3, GLIS2, NR1H3, PHF5A, CD59, SNF8, C11orf96, RBCK1, LSM7, OXNAD1, MICOS13, PRDX1, ATP5MC1, RPL39L, GAR1, SARS2, VCAM1, MRPL54, CAPG, SLC12A7, HOXC6, GPNMB, TMEM106C, CRTAM, TAP1, RRAGD, TMEM258, CKS2, CHCHD2, NAXE, FAM50A, POP7, MPND, CALHM2, NFKBIZ, TMA7, HEXB, RPS19BP1, VPS25, NDUFA13, RPL14, DHRS3, BLVRB, FEZ1, PSMB9, RPL30, RPL36AL, TUBB, NDUFV2, HCK, TCEAL4, MYL12B, CETP, CERS2, NME1, PSMA7, IMP4, RRP7A, BOLA3, PIN4, CHCHD6, PXMP2, C1orf53, CD163, ZPR1, PEBP1, C1orf216, EFHD2, DUSP6, NHP2, PIN1, MSRB1, CZIB, JADE3, RPS17, UPP1, CTSH, UQCR11, GZMH, ZAP70, CTPS1, SMIM19, CD2, C1QB, GIMAP6, FAM174C, NDUFS3, COX7C, MRTO4, BLOC1S1, IFITM1, COX8A, ROMO1, RPL31, KGD4, CDKN1A, ADSL, CD44, NDUFC1, ATP5F1D, GBP5, VWCE, NUDT18, GALNT11, RNF181, RSPH1, HSPE1, TYROBP, RPS7, RPS24, SNRPA, EPAS1, COXFA4, TNFRSF10B, CRIP1, FDCSP, AURKA, APOC1, RPL11, PHB2, LGALS2, S100A8, IL7R, IL17RB, PFDN2, MT-ND2, CXCL9, TZMP1, CYP27A1, ANAPC15, IFRD2, MALSU1, IMPA2, COX5B, MAPKAPK3, COMTD1, ZCRB1, UQCRC1, FAM162A, RPS18, CST7, TIMP2, TMEM147, HTRA4, SNAPC5, CALHM6, ISCA2, FPR1, MYH10, MRPL3, MAFB, FCER1G, LGALS1, C1R, MXRA5, PFDN5, NDUFA11, HAUS7, C1orf50, C1QBP, MT-ND4, KPTN, COL1A2, CMC2, VAMP5, DPM3, HDHD5, RGS10, MRPS2, CWC15, GGH, S100A11, ACP2, RPL38, IL21R, ASMT, CDT1, SF3B5, FXYD6, DYNLL1, IFI6, CCR10, LGMN, FN1, AVEN, NUDT1, NOD2, FTL, UBASH3A, MRPL23, SLAMF8, RCN1, ATP5MJ, CD5L, TMEM163, RPL24, AIF1, A2M, ATOX1, JPT1, SMS, GSDME, DNPH1, PPM1M, GYPC, CPNE2, TSPO, TLCD1, SGPP2, CENPW, TIGAR, CHST7, CDK2AP1, EMC9, TSEN34, SFN, PPP1R14B, SNRPD3, H2BC12, ZWINT, CCDC59, CUEDC2, SNRPG, BZW2, PCOLCE, KISS1R, RHOG, NAT9, MAMDC4, GZMK, BAK1, PPA1, PRELID1, PTRHD1, SPARC, RAB25, TNIP2, PHPT1, HS3ST3A1, BATF, RAB13, CCL8, SRI, COX7A1, GINS1, GNG5, MGST2, EIF2B2, SELENOP, OXLD1, SERPING1, PLA2G7, FBXO6, APOO, RFLNB, RAB32, LSM5, RPL29, NUDT15
Column: peerj-09-12394-s013.xlsx-Up-regulated_DEGs-Gene_symbols_probe_IDs_and_log_FC_of_the_1014_up-regulated_genes_p_0_05_and_log2FC_1
Caption: > 1. The gene list, Affymetrix probe ID, and log FC are shown in (**Excel S1**)  Gene lists  Click here for additional data file

Genes (143): GPR160, REL, DDHD2, PBX3, VPREB3, MME, SNX29, SLC26A6, DGKD, LIPT1, ARHGEF6, P2RY8, MBD4, RNF111, GNG7, HHEX, LRRC69, DMXL1, NR3C1, PNOC, RNF103, DCLRE1C, TMEM154, PLEKHF2, ZNF721, ARHGEF1, MOB3B, ANKHD1, SMIM14, TSC1, BPTF, STBD1, BICRAL, DPEP2, KDM4C, MYCBP2, ZNF600, TPD52, IRF8, EPS15, UHRF2, ARHGEF18, FAM107B, RALGPS2, PELI1, ZCCHC7, LSM14A, LCOR, WDR11, RBM6, KANK4, BACH2, NEK5, DNAJC10, ZNF302, UBXN2A, POTEM, STRBP, ZNF791, FCRL1, ABLIM1, TOP6BL, SYK, STAP1, PLEKHM3, INAVA, PAN3, FNBP1, GARRE1, GOLGA4, GABRB1, SLC15A2, TSPYL5, TOP2B, E2F6, MEF2C, MZT2B, TSPAN13, SLC6A16, CR2, FAM3C, ABCB4, ZNF502, IFI44L, EBF1, AGAP9, ATP10D, BANK1, ZNF75A, MAP2K1, REV3L, SLC35G3, ERP27, RGSL1, ADD3, DEF8, C16orf54, SETBP1, ERBIN, KLHDC2, NLRC3, EVI2B, CPNE5, VNN2, CRIM1, HOXD8, AGBL1, TIPE3, SWAP70, MYBL1, ZNF652, MACF1, ALOX5, FOXO1, LPP, PAG1, ANKRD36B, CD55, SACM1L, UGP2, UBE2J1, ACSM2A, RSAD2, SH2B2, RASGRP1, FHOD3, ZNF439, ADAT1, ATOSA, PSIP1, ZBTB20, SPEN, GSTA4, ZNF665, DRD5, ZNF638, DMTF1, SEL1L3, ACADM, FCGR2B, DSC1, GPATCH8, DAAM1
Column: peerj-09-12394-s013.xlsx-Down_regulated_genes-246_down-regulated_differentialloy_expressed_genes_DEGs_p_0_05_and_log2FC_1
Caption: > 1. The gene list, Affymetrix probe ID, and log FC are shown in (**Excel S1**)  Gene lists  Click here for additional data file

Genes (109): CXCL12, RPL39L, MRPS33, NDUFB3, C3AR1, PNOC, UQCRQ, MRPL18, RPS18, CCR5, MRPL40, FAU, NDUFB1, RPS12, RPL22L1, MRPL4, RPS27L, RPL12, NDUFA6, GNG7, RPL11, RPS21, RPL36AL, RPL29, RPL35, MRPS2, MT-ND4, MRPL3, MRPS7, GNGT2, RPL24, RPS5, MRPL51, RPL26L1, MRPS21, CCL5, C3, PSAP, GNG5, RPS24, CXCL9, RPS19, CXCL13, NDUFS6, RPL8, RPL31, NDUFAB1, CXCL10, RPS3, NDUFA9, COXFA4, NDUFA3, MRPL52, NDUFB11, NDUFA12, MRPL14, RPL39, UQCRFS1, KGD4, SSR4, CXCL16, NDUFS3, CHCHD1, MRPS28, RPS17, NDUFA8, MRPL11, MRPS18A, MRPL34, UQCR11, FPR1, RPL27A, NDUFB10, MT-ND2, NDUFB2, MRPL33, NDUFV2, RPLP2, MRPL36, RPS25, CCR10, NDUFC1, CCL19, RPL10L, TUFM, MRPL22, RPL36, NDUFB5, MRPL27, MRPL54, RPL38, MRPL47, RPL14, CCR1, SEC61G, NDUFB9, UQCRC1, NDUFA11, RPL30, MRPL17, HEBP1, CCL4, RPS7, NDUFA1, NDUFAF2, NDUFA13, MRPL21, MRPL43, MRPL32
Column: peerj-09-12394-s013.xlsx-109_clustered_DEGs-109_highly_connected_DEGs_from_the_top_3_clusters_Cytoscape_MCODE_plug-in
Caption: > 1. The gene list, Affymetrix probe ID, and log FC are shown in (**Excel S1**)  Gene lists  Click here for additional data file

Genes (347): PLXNA1, GLIS2, MTCH1, C3, DCTD, RASGEF1A, GZMK, PUS3, TGFB1I1, SNRPG, EXOSC4, GUK1, TMEM160, IGFBP7, MPP1, UFC1, ENPP2, PIN1, CYFIP1, RPS19, APRT, CD8A, LSM4, TYROBP, CEBPD, SPARC, MGAT4B, NDST2, MRPL12, BLVRA, HDHD5, RPL36, EBPL, SNX11, COQ4, RPL14, RPS17, FAU, SERPINF1, G0S2, NDUFA6, PSMA7, DOK2, ATP5F1E, S100A16, UQCRQ, ZNF511, MRPS17, CST7, YBX1, S100A4, LGALS1, RPS7, DNPH1, ATP5MC1, POP7, NICOL1, UQCR11, AKIP1, TXN, ANTKMT, CARD16, SLAMF8, RPL22L1, GLRX2, BTBD6, NDUFA1, POLR2I, AP2S1, PET100, RAB13, H2AJ, COL6A3, DECR2, M6PR, MRPS18A, RASSF4, LYZ, TRAPPC5, SNRPF, CXCL10, SNAPC5, VAMP8, MICOS13, RPL37, MT1F, BATF, CD3D, ATP5MK, POLR2L, SNRPD2, GPX1, COX7C, SELENOH, QDPR, NENF, DDRGK1, SLC37A4, TUSC2, C15orf61, VCAM1, COX14, TNFRSF10B, C1orf122, ATP5ME, CYSTM1, VWF, CLTB, TNIP2, CFD, CMC4, MMP24OS, DRAM1, RPS18, MRPL21, OXNAD1, UQCRB, MT2A, RPL41, C1orf50, ACVRL1, PFDN2, HS3ST3A1, ITPA, SMIM30, RABGEF1, EFHD2, PRELID1, NDUFB9, NDUFA11, PLA2G7, HSPE1, PA2G4, CTSB, GNPDA1, UBE2F, C12orf57, PTRHD1, BLOC1S1, ATOX1, APOE, CCL18, ATP5MJ, COX5B, LAMP1, MSRB1, COPS9, HINT1, TOMM22, C1orf53, RNF145, TMSB10, TAF10, RPL27, MRPL14, TMEM119, C1QB, NFKBIE, RPL31, BLVRB, NDUFA3, SRI, FBXO6, SERTAD1, RPL35, CIAO2B, NDUFS6, RARRES2, CAVIN3, METTL1, NDUFAF8, MRPL57, TNFAIP3, PPP1R14B, MYO7A, ZDHHC24, RPL34, RPS24, PHF5A, HIGD2A, COL1A2, RPP40, BBLN, BCS1L, MMP9, LAMB2, LAMTOR1, GZMH, UXT, DPT, COX8A, RPL24, APOC1, RPL10L, RPL12, C1orf54, MRPL33, NAA10, CCL5, CHI3L1, STING1, IFITM1, NR1H3, RILPL2, BRI3, UBA52, CXCL9, CCL4, EEF1AKMT1, SELENOW, RAB42, GSTO1, RAB32, MRPL17, SLC4A11, NINJ1, RGL1, COPRS, PLXND1, NIT2, PLAU, MIIP, GPNMB, PSMB5, C11orf96, PTPRM, A2M, COA3, BOLA3, COX7B, RPL30, CD14, NCBP2AS2, TIMM8B, SLA, CHCHD6, LYRM4, POLR2H, TIMM10, TMEM147, MAFB, CTSC, RPL23A, PLBD1, STOML1, GPX4, NOP10, ATP6V0C, SLIRP, STX4, FTH1, MTFP1, JDP2, ANAPC15, HCST, EBI3, NDUFAF2, RRAS, SIGIRR, COA4, PIN4, IFT43, ADAMDEC1, KCTD12, TNFAIP2, LGALS3, FXYD6, RPS16, SRD5A3, PIM3, ESRRA, RNF7, TOMM5, CORO1B, PNPO, LYSET, TXN2, MIEN1, LST1, TRIAP1, CSTA, MRPL52, SH2D2A, COL4A2, RPL29, RPP25L, COX6C, SPRYD4, RBX1, FAM162A, PHPT1, EPOP, PYCARD, HEBP1, TZMP1, SNAPIN, ARMC10, CXCL13, HAUS7, DTD1, ACOT13, EIF4EBP1, CDK4, RBCK1, TIMM13, HTATIP2, UAP1L1, CYP27A1, ROMO1, LAMTOR2, CTSK, MRPS28, CXCL12, AIF1, TRIM47, CMTM3, PTGDS, PRMT1, RPS25, COX7A1, MRPL23, LEPROTL1, OXLD1, TMEM126A, NDUFB1, RPL11, CISD3, FDXR, GGCX, PCOLCE, ZNF593, TRMT112, PHB1, NDUFB3, FTL, RTL8C, NDUFB2, NEDD8, RPS21, HDAC3, SLCO2B1, NHP2, POLR1H, RAB20, MOK, CKLF, CSRP2
Column: peerj-09-12394-s013.xlsx-WGCNA-369_high_connectivity_weighted_gene_co-expression_network_analysis_WGCNA_genes
Caption: > 1. The gene list, Affymetrix probe ID, and log FC are shown in (**Excel S1**)  Gene lists  Click here for additional data file

Genes (195): SPARC, PA2G4, UBE2F, TIMM10, UQCRB, PCOLCE, UBA52, NDUFB1, MRPL52, ATP5MJ, TOMM5, C3, CTSB, NDUFB9, CXCL12, VAMP8, HCST, MRPL57, RPL24, MT2A, RPL41, LAMB2, RPS19, PHF5A, BLVRB, CHCHD6, RPS16, MRPL23, ATP5MK, NIT2, RABGEF1, COX8A, NDUFAF2, ANAPC15, LSM4, PLAU, PYCARD, PLXNA1, NDUFB3, MRPL14, HSPE1, UQCRQ, RPL22L1, LAMP1, MRPL12, MRPS17, M6PR, POLR1H, BRI3, COX6C, TIMM8B, APOC1, CTSC, RPS25, DECR2, RPL37, GLRX2, RPL23A, ATP6V0C, A2M, RPL12, RPL30, NDUFA6, APRT, HEBP1, NDUFA11, COL6A3, POLR2L, BCS1L, TXN2, POLR2I, RRAS, MRPL17, LAMTOR1, TNIP2, ATP5F1E, RPS7, CFD, PFDN2, AP2S1, COL4A2, CXCL10, COX7B, UXT, CSTA, LAMTOR2, CYFIP1, NDUFA1, TRAPPC5, SNRPD2, CKLF, RPP25L, FAU, TNFAIP3, ATP5ME, NHP2, DDRGK1, NOP10, RPL34, LGALS1, RPL10L, PRMT1, CHI3L1, RPS21, STING1, CDK4, TRIAP1, RPS18, CCL4, FBXO6, RPL29, RPL11, NR1H3, COX7A1, ATP5MC1, PSMB5, COA4, RPS24, H2AJ, MSRB1, TXN, NDUFB2, TYROBP, SNAPC5, EIF4EBP1, EXOSC4, CD14, PLXND1, VWF, RBX1, RAB42, CYSTM1, MRPS28, HINT1, UQCR11, COX5B, RPP40, COX7C, NDUFS6, RPL36, SNAPIN, CD3D, HDAC3, CCL5, NDUFA3, RBCK1, MAFB, TOMM22, PSMA7, RPL35, YBX1, APOE, CD8A, COL1A2, RAB20, MRPS18A, BTBD6, NFKBIE, LYZ, CMTM3, VCAM1, IGFBP7, CLTB, SNRPG, UFC1, BLVRA, STX4, CXCL13, FTH1, PRELID1, RPL27, MMP9, FTL, POLR2H, RAB13, MRPL21, IFITM1, TAF10, POP7, SNRPF, TIMM13, RPL31, CXCL9, ITPA, BLOC1S1, MICOS13, NEDD8, RNF7, RAB32, CMC4, RPL14, MRPL33, GUK1, RPS17, COPRS
Column: peerj-09-12394-s013.xlsx-WGCNA-195_functionally_important_wgcna_genes_String_database_highest_confidence_of_0_9_unconnected_nodes_hidden
Caption: > 1. The gene list, Affymetrix probe ID, and log FC are shown in (**Excel S1**)  Gene lists  Click here for additional data file

Genes (46): CXCL10, RPL10L, NDUFB1, RPS21, RPS7, RPL22L1, RPL36, MRPL52, NDUFB3, RPS25, CCL4, RPL35, MRPS18A, RPS24, MRPS28, RPS17, RPL11, CXCL13, CXCL12, UQCRQ, RPL30, CCL5, RPL12, NDUFA6, NDUFA1, CXCL9, C3, RPL14, NDUFA11, RPL24, FAU, NDUFB9, RPL31, MRPL14, RPS18, RPL29, UQCR11, RPS19, HEBP1, MRPL33, MRPL21, NDUFS6, NDUFB2, MRPL17, NDUFAF2, NDUFA3
Column: peerj-09-12394-s013.xlsx-46_Hub_genes-Differentially_co-expressed_hub_common_genes_and_gene_expression_levels_in_DLBCL_and_normal_cases; peerj-09-12394-s013.xlsx-46_Hub_genes-Unnamed_4
Caption: > 1. The gene list, Affymetrix probe ID, and log FC are shown in (**Excel S1**)  Gene lists  Click here for additional data file

Genes (44): RPL30, CCL4, RPL24, MRPL52, FAU, RPS7, RPS17, NDUFA11, RPL35, RPL14, CXCL12, NDUFB2, NDUFA1, RPS18, NDUFA6, MRPL21, NDUFA3, RPL11, CXCL9, RPS24, UQCRQ, RPL29, MRPL33, C3, NDUFAF2, CXCL13, NDUFB9, RPL36, MRPS18A, UQCR11, RPS25, MRPL17, MRPL14, RPL31, RPL12, HEBP1, RPL22L1, RPS19, NDUFB1, CXCL10, NDUFS6, MRPS28, RPS21, NDUFB3
Column: peerj-09-12394-s013.xlsx-GEPIA2_validated_genes-LIMMA_Differential_Method_GEPIA_2_database_http_gepia2_cancer-pku_cn_index; peerj-09-12394-s013.xlsx-GEPIA2_validated_genes-Unnamed_1
Caption: > 1. The gene list, Affymetrix probe ID, and log FC are shown in (**Excel S1**)  Gene lists  Click here for additional data file

Genes (15): RPL22L1, RPL31, RPL30, RPS17, RPS25, CCL4, CXCL9, NDUFA6, FAU, MRPL33, HEBP1, RPL11, RPS24, MRPS28, RPS21
Column: peerj-09-12394-s011.docx-0-Core_hub_genes
Caption: 15 of these genes (p < 0.05) correlated with patient outcomes (Fig. 10 & **Table S2**)  Kaplan-Meier survival analysis of core hub genes  Click here for additional data file

Paper: PMC8570165
